Paper: PMC11157492
Gene lists read by software from the paper's tables and supplementary files (Rummagene). Names were converted to human gene symbols, whatever the organism studied; row order is not kept.

Column: f1000research-12-166342.nxml-Table_1-Item
Genes (5): KRT1 KRT3 KRT4 KRT5 KRT7
